Paper: PMC10509319
Source: Rummagene, which extracts columns of genes from supplementary tables. Genes are given as human symbols even where the study used another organism, and not in the table's order.

Column: v1.xml-Table_1-Gene_symbol
Genes (35): ANXA2, BCAT1, CD44, COL1A2, CRTAC1, CTSD, CTSG, DCD, DLST, EEA1, ELANE, ERN1, FABP3, FABP5, FBP1, HEXB, HP, HSPB1, IFI30, LCN2, LMNB1, LRG1, LTF, LYZ, MCAM, MMP9, MPO, PRG4, PYGL, RNASE1, RNASE3, S100A8, S100A9, SERPINB6, SPP1
